Paper: PMC7889737 (part 1 of 4)
Source: Rummagene, which extracts columns of genes from supplementary tables. Genes are given as human symbols even where the study used another organism, and not in the table's order.

Column: NIHMS1656217-supplement-1656217_Supp_Tab1.xlsx-ACC-Adrenocortical_Carcinoma_ACC_TCGA_tumor_samples
Caption: overexpress genes important for cellular proliferation, mitotic spindle formation, and DNA repair (Fig. 1e, **Supplementary Table 1**)
Genes (568): A2M, ACAP1, ACSL4, ACSL5, ADAM28, ADAP2, ADCY7, ADGRE1, ADGRG5, ADGRG6, ADPRH, AFAP1L2, AIF1, AKNA, AKR1A1, ALDH3B1, ALDH3B2, ALG9, ALKBH6, ALOX5, AMH, AMMECR1, ANKRD23, ANO9, ANPEP, ANXA3, AOAH, APBA1, APOL3, APOL6, ARHGAP15, ARHGAP26, ARHGAP30, ARHGAP9, ARHGDIB, ARHGEF35, ARL5B, ARRB1, ARSI, ASGR2, ASPN, ATL2, ATP2A1, ATP6V1B2, ATP8B3, ATRNL1, BATF3, BCL2L1, BCL7B, BEST1, BEST3, BHLHE22, BIN2, BMF, BMX, BTK, C16orf54, C1QA, C1QB, C1QC, C1orf159, C1orf162, C2, C2CD4D, C3orf70, CACNA2D4, CARD9, CASP9, CAST, CCDC150, CCDC68, CCL13, CCL2, CCL23, CCL3, CCL5, CCL8, CCNB1, CCR1, CCR2, CCR5, CCR7, CD14, CD163, CD180, CD2, CD200R1, CD244, CD247, CD27, CD300C, CD33, CD37, CD38, CD3D, CD3E, CD3G, CD4, CD40LG, CD48, CD53, CD6, CD68, CD69, CD7, CD74, CD84, CD8A, CD8B, CEBPG, CELF2, CENPN, CENPT, CEP43, CFH, CHSY3, CHTF18, CIITA, CIROZ, CKS2, CLDN15, CLEC10A, CLEC7A, CLIC2, CLK2, CMKLR1, COL12A1, CORO1A, CR1, CREG1, CRTAM, CRYBB1, CSF1, CSF1R, CSF2RB, CSF3R, CSRP1, CST7, CTAGE4, CTSG, CTSW, CXCL12, CXCL14, CXCL9, CXCR3, CXCR6, CXorf58, CYB5R4, CYB5R5, CYBA, CYBB, CYTH2, CYTH4, DCAF15, DCANP1, DEF6, DHRS9, DOC2A, DOCK2, DOK2, DOP1B, DOT1L, DPYD, DPYSL4, DRD4, DSC2, DTHD1, DUSP22, EGR2, EMB, EML6, ENOX2, EPHA1, EPHA4, EPM2AIP1, EPS8, EVI2A, EVI2B, EXOC3, F13A1, FAM120C, FAM171A1, FAM78A, FCER1G, FCGR2A, FCGR2C, FCGR3A, FCMR, FCRL5, FES, FGD2, FGL2, FILIP1L, FLI1, FMNL1, FOLR2, FPR1, FPR2, FPR3, FTH1, FTL, FUCA1, FUS, FYB1, GAN, GAS7, GBA1, GBP5, GEN1, GGH, GIMAP1, GIMAP5, GIMAP6, GIMAP7, GIMAP8, GIPC2, GJD3, GMNN, GNA15, GNGT2, GNPDA1, GPA33, GPR132, GPR171, GPR174, GPR18, GPR65, GPR83, GPRIN3, GPSM3, GPX3, GRAP2, GRIN2C, GZMA, GZMH, GZMK, H2AC14, H2AC20, HAVCR2, HCK, HCLS1, HCST, HDC, HELLS, HERPUD1, HLA-B, HLA-DMA, HLA-DOA, HLA-DPB1, HLA-DRA, HLA-E, HNF4A, HNRNPA1, HNRNPA2B1, HNRNPH1, HNRNPH2, HNRNPH3, HPS1, HSFX2, HTATSF1, IDH3G, IKZF1, IKZF3, IL10, IL10RA, IL12RB1, IL13RA1, IL15, IL15RA, IL16, IL2RA, IL2RB, IL2RG, ILF3, IPCEF1, IRAK4, IRF1, IRF4, IRF8, ITGAL, ITGAM, ITGB2, ITGB4, ITK, JAML, KCNE5, KCNH1, KCNK6, KDM4B, KIF1C, KLRB1, KLRD1, KLRG1, KMT5C, KPNB1, LAIR1, LAMA3, LAMC2, LAMP1, LAPTM5, LAX1, LCK, LCP1, LCP2, LGALS12, LIG1, LILRB2, LILRB4, LIMS2, LIPC, LPXN, LRRC19, LRRC25, LRRC32, LRRC36, LTB, LY9, LYZ, MALL, MANEAL, MARCHF2, MARCO, MBP, MC1R, MFNG, MITF, MLPH, MMP11, MPEG1, MPO, MRC1, MRGPRF, MRTFA, MS4A4A, MS4A6A, MS4A7, MSC, MSL3, MTRR, MX2, MYBL1, MYLK, MYO1F, N4BP1, NCF1, NCF2, NCF4, NCKAP1L, NCKAP5L, NCR3, NEK10, NEURL2, NFAM1, NKG7, NKX3-2, NLRC3, NLRP3, NNMT, NOL7, NOTCH1, NPL, NR2F6, NR3C1, NUB1, NUDT18, ONECUT2, OR2A7, OTUD1, OTUD5, P2RX1, P2RY10, P2RY13, P2RY6, PAG1, PAQR6, PARVG, PDCD1, PDCD1LG2, PDE6D, PDZK1IP1, PGA3, PHETA2, PIK3AP1, PIK3CD, PIK3CG, PIK3R5, PIP4K2A, PKP1, PLA2G2D, PLAAT4, PLAU, PLCB2, PLEK, PLEKHA6, PLEKHG4, PMVK, PNOC, POLB, POU2F2, PPARGC1A, PPP1R3D, PPP1R3F, PRF1, PRICKLE3, PRNP, PROK1, PRR22, PRSS36, PSD3, PTAFR, PTGER4, PTGS1, PTK2B, PTPN22, PTPRC, PTPRJ, PTPRM, PYHIN1, RAB37, RAC2, RAD54B, RAMP3, RASAL3, RASGRP4, RASL11A, RCSD1, RENBP, RERG, RFC3, RHOH, RIPK3, RNASE6, RNF125, RNF130, RNF144B, RNF185, RPL22L1, RPP40, RPS6KA2, RSRC2, S100A6, S1PR4, SAMSN1, SASH3, SCAMP2, SCML4, SEC16B, SEC61A2, SECTM1, SELP, SELPLG, SEPTIN12, SERPINA1, SERPING1, SH2B3, SH2D1A, SH2D1B, SH2D2A, SIGLEC1, SIRPG, SIT1, SKA2, SLA, SLA2, SLAMF1, SLAMF6, SLAMF7, SLAMF8, SLC12A6, SLC16A4, SLC26A11, SLC2A5, SLC30A10, SLC43A3, SLC6A6, SLCO2B1, SMC4, SMCP, SMOC1, SNRNP70, SNX18, SPI1, SPINT2, SQOR, STAB1, STAG2, STAP1, STEAP4, STING1, STK10, SYK, SYNGR2, SYNPO2, SYTL3, TAF1C, TAPBPL, TASL, TBC1D10C, TBC1D26, TBC1D2B, TBX21, TBXAS1, TCTA, TDG, TEDC2, TERT, TET1, TEX261, TFE3, TFEC, THBD, THEMIS, THTPA, TIGIT, TIMM8B, TINAGL1, TLCD3B, TM4SF1, TMC8, TMEM106A, TMEM154, TMEM273, TMEM71, TNFRSF13B, TNFRSF18, TNFSF8, TNIP1, TPP1, TPRG1L, TRAF3IP3, TRAPPC3, TRAT1, TRIM22, TRMT61A, TRPM3, TTPA, TXNIP, UBASH3A, UBD, UBE2V2, USH1G, USP44, UTP14A, VAMP8, VAV1, VAX1, VPS18, VSIG4, VSIR, WARS1, WAS, WDR25, WDR44, WDR45, WDR6, WNK4, WWC3, XIAP, XPC, YBX2, ZAP70, ZBTB8B, ZDHHC11, ZDHHC22, ZNF138, ZNF620, ZNF831, ZNF835

Column: NIHMS1656217-supplement-1656217_Supp_Tab1.xlsx-CESC-Cervical_squamous_cell_carcinoma_and_Endocerival_Adenocarcinoma_CESC_TCGA_tumor_samples
Caption: overexpress genes important for cellular proliferation, mitotic spindle formation, and DNA repair (Fig. 1e, **Supplementary Table 1**)
Genes (269): ABCA9, ACAP1, ACKR1, ADAM28, ADAM33, ADGRF1, ADRA2A, AFG1L, AKNA, ANKRD55, AP3B2, ARHGEF16, ARPC5, ARSF, ATG3, BCL2L13, BCL2L14, BHLHE22, BLK, BPNT1, BTLA, BTN3A3, C11orf21, CACNG4, CARD6, CATSPER3, CBR4, CCDC125, CCDC69, CCDC88C, CCL14, CCL19, CCL21, CCR6, CCR7, CD19, CD247, CD27, CD28, CD3E, CD3G, CD5, CD52, CD58, CD79A, CD79B, CD96, CDC42EP4, CEACAM21, CELF2, CENPW, CEP70, CFH, CFI, CLCA4, CLDN9, CLEC10A, CLIC2, CMPK1, CNTN4, CPNE5, CRAT, CRY2, CTSS, CTSW, CXCR5, CYLD, CYTIP, DALRD3, DDX55, DECR1, DGKQ, DHX58, DKK4, DNAH9, DNAJC6, DOC2B, DPT, DTX3L, EMD, EPB41L4A, ERAP1, ERCC5, FAABTP, FAM20A, FCMR, FCRL1, FCRL2, FCRL3, FCRL4, FCRL5, FCRL6, FOXO1, FRMD8, FRZB, GAGE12J, GAGE4, GJC1, GLUL, GOLGA6L6, GOSR1, GPM6A, GPR171, GPR68, GRAMD4, GTPBP3, GYG1, HAPLN3, HDC, HECA, HIBCH, HLA-E, HP, HPRT1, HSDL2, HSPA2, HSPB6, IFI16, IFI44, IL16, IL18RAP, IL19, IL2RB, IL7, INHA, IPCEF1, IRAG1, IRAK4, IRF4, ITGB6, ITK, KCNA3, KCND3, KIAA1755, KIR2DL3, KIR2DL4, KIR2DS4, KIR3DL2, KLHL6, KLRC3, KLRK1, KRT24, L1CAM, LAMA2, LAS1L, LGALS9, LILRA4, LPAR6, LYN, MAGEA12, MAGEA2, MAPK10, MASP1, MBD6, MCL1, MDFIC, METTL6, MFAP4, MFSD1, MFSD11, MGP, MIA2, MMRN1, MRAP2, MS4A1, MS4A15, MS4A2, MUC4, NCR2, NCR3, NDRG3, NIBAN3, NKAP, NLRC3, NONO, NOVA1, NSUN4, OAS2, OBSL1, OXNAD1, P2RY10, PALMD, PARP15, PARP9, PCBD2, PDGFRA, PDZD7, PGK1, PI4KB, PIGX, PKDREJ, PLA2G3, PLCG2, PLEKHB2, PMP2, PODN, POU2AF1, PRDM1, PRND, PTGDS, PTPN22, PTPRCAP, PYHIN1, RAB14, RAB27A, RAB37, RAB3B, RABL3, RAPGEFL1, RASGRP2, RBBP7, RCBTB2, RGS13, RHEX, RHOH, RIPOR2, RNASEL, RPL36A, RTL8A, RUNDC3A, SCML4, SEC16B, SELL, SELP, SELPLG, SH3GLB1, SLAMF6, SLC38A5, SNX20, SP140, SPAG17, SPOP, SRD5A3, STAP1, STAT5A, STAT6, STING1, STRADA, STX12, SYK, SYPL1, SYTL1, TCIRG1, TCL1A, TCN1, TENT5C, TF, TFEB, THAP2, TICAM1, TLR10, TMC8, TMIGD2, TNFRSF13B, TNFRSF21, TOGARAM2, TRANK1, TRIM14, TRIM69, TTC9, TXK, UNC5B, VSIR, XCL2, ZAP70, ZDHHC5, ZNF383, ZNF561, ZNF831

Column: NIHMS1656217-supplement-1656217_Supp_Tab1.xlsx-GBM-Glioblastoma_Multiforme_GBM_TCGA_tumor_samples
Caption: overexpress genes important for cellular proliferation, mitotic spindle formation, and DNA repair (Fig. 1e, **Supplementary Table 1**)
Genes (1785): ABAT, ABCA3, ABCB8, ABCC2, ABCC3, ABCC8, ABCC9, ABCD2, ABCD3, ABCD4, ABCG2, ABHD1, ABHD11, ABHD4, ABLIM2, ACAA1, ACAD8, ACBD4, ACBD5, ACE, ACHE, ACO2, ACOT1, ACOT2, ACSBG1, ACSM3, ACSM5, ACTN2, ACYP2, ADAD2, ADAMTS8, ADAMTSL2, ADCY4, ADCY8, ADGRB2, ADGRB3, ADGRE1, ADGRG1, ADGRG3, ADGRL4, ADGRV1, ADHFE1, ADNP, ADORA1, ADORA3, ADRA1B, ADRA1D, AFAP1L1, AGFG2, AGPAT5, AIF1L, AIG1, AIRE, AKAP6, AKAP9, AKTIP, ALAD, ALDH18A1, ALDH1L1, ALDH2, ALDH3A2, ALDH4A1, ALDH5A1, ALDH6A1, ALDOC, ALKBH4, ALMS1, ALPK3, ALX1, AMELX, AMFR, AMIGO1, AMMECR1, AMN1, AMOTL1, ANAPC1, ANGPT2, ANK2, ANKHD1-EIF4EBP3, ANKLE2, ANKRD31, ANKRD34C, ANKRD35, ANKRD40, ANXA5, AP3B2, AP3S2, AP4M1, AP4S1, APAF1, APBA2, APBB1, APC2, APEX2, APLN, APLNR, APLP1, APOB, APOC2, APOE, APOM, AQP4, AQP6, AQR, ARAP2, ARC, ARCN1, ARF3, ARFGAP3, ARHGAP11B, ARHGAP27, ARHGDIB, ARHGDIG, ARHGEF15, ARHGEF4, ARHGEF6, ARID2, ARIH1, ARL6IP1, ARL8A, ARL8B, ARNT2, ARPP19, ARPP21, ARRB2, ARRDC4, ARSH, ASAH1, ASB8, ASCC2, ASCL1, ASF1B, ASPA, ASPNAT, ASRGL1, ATAD2, ATAD3A, ATAD5, ATF7IP, ATP11B, ATP11C, ATP13A4, ATP1A3, ATP1B2, ATP6V0E2, ATP6V1D, ATP6V1G2, ATP7A, ATP8B2, ATPAF1, AURKA, AURKB, B3GAT1, B3GNT3, B4GALT7, BAALC, BARHL1, BAZ1A, BAZ1B, BBOX1, BBS1, BCAN, BCL6B, BCOR, BCORL1, BEND6, BEST1, BEX1, BEX2, BEX5, BICC1, BLOC1S1, BMERB1, BMP7, BNC2, BRCA2, BRD3, BRIP1, BRWD3, BSPRY, BUB1, BUB1B, C10orf62, C11orf24, C12orf76, C14orf132, C14orf39, C16orf46, C16orf82, C18orf32, C18orf54, C19orf18, C19orf25, C19orf73, C1orf54, C20orf202, C22orf39, C2orf72, C2orf80, C3, C3orf70, C4A, C4orf46, C6orf136, C6orf62, CA2, CA5A, CAB39L, CABP1, CADM2, CADM4, CALM1, CAMK1, CAMK2B, CAMK2N1, CAMK2N2, CAMTA1, CAND2, CAP2, CAPN6, CAPZA3, CARNMT1, CASP10, CASP2, CASP8AP2, CASQ1, CATSPERB, CBFB, CBLB, CBR1, CBX2, CC2D2B, CCDC106, CCDC117, CCDC13, CCDC15, CCDC159, CCDC160, CCDC184, CCDC24, CCDC91, CCDC92, CCDC9B, CCK, CCL11, CCNA2, CCNF, CCNI2, CCNJ, CCR10, CCRL2, CCT8, CD200, CD226, CD244, CD33, CD59, CD9, CDC25A, CDC25C, CDC40, CDC50A, CDC6, CDCA2, CDCA4, CDCA5, CDH1, CDH10, CDH4, CDH6, CDHR1, CDIN1, CDK12, CDK17, CDK2, CDK2AP1, CDK5R2, CDKN1A, CDO1, CDR2, CDT1, CEACAM21, CEACAM3, CEND1, CENPE, CENPI, CENPN, CENPP, CEP55, CEP57, CEP68, CEP78, CETP, CFAP119, CFAP77, CFL1, CH25H, CHADL, CHDH, CHEK1, CHEK2, CHI3L1, CHI3L2, CHL1, CHMP2A, CHMP6, CHPT1, CHRNB1, CHRNE, CHST9, CIAO3, CIMIP1, CIP2A, CIRBP, CKAP2L, CKAP4, CKB, CKMT2, CLBA1, CLCN5, CLDN1, CLDN5, CLDND1, CLEC14A, CLEC17A, CLEC18A, CLEC18B, CLEC18C, CLEC5A, CLEC9A, CLINT1, CLIP3, CLMB, CLN6, CLNS1A, CLSPN, CLU, CMTM5, CNGA3, CNIH2, CNOT1, CNOT10, CNTLN, CNTN6, COBL, COL20A1, COL5A3, COMT, COPB2, COPS7A, COQ8B, COQ9, CORIN, COX4I2, CPE, CPEB1, CPEB4, CPLX2, CPLX4, CPNE6, CPNE9, CPSF3, CPSF4, CPT2, CRABP2, CREB3L2, CREB3L3, CRIP2, CRISPLD1, CRMP1, CRX, CRYBB1, CRYL1, CSAG1, CSE1L, CSF1R, CSF3R, CSNK1G1, CSPG5, CSRP1, CSRP2, CST3, CSTF2, CSTPP1, CTNNA2, CTNND2, CTSF, CTXN1, CTXN2, CUL4B, CUX1, CX3CR1, CXCL16, CXorf38, CYB561D2, CYB5D2, CYB5R1, CYBA, CYBC1, CYFIP2, CYP21A2, CYP2J2, CYP2U1, CYP46A1, CYP4F11, CYP4X1, CYTH4, DAG1, DAND5, DAZAP1, DAZAP2, DBI, DBNDD1, DBNDD2, DBNL, DBX2, DCAF10, DCAF12L1, DCLK1, DCLK2, DCPH1, DCTN6, DCUN1D3, DDAH1, DDIAS, DDO, DDR1, DDRGK1, DDX10, DDX21, DDX27, DDX31, DDX46, DDX50, DDX52, DEAF1, DEFB132, DEGS1, DEK, DELE1, DENND3, DENND5A, DEPDC1, DEUP1, DGAT2L6, DHRS11, DHRS12, DHRS2, DHX15, DHX8, DHX9, DIAPH1, DIAPH3, DIPK1B, DIPK1C, DIPK2B, DIRAS1, DKC1, DLGAP5, DLL3, DLL4, DMAC2L, DMRTC1, DNA2, DNAJB5, DNAJC15, DNAJC22, DNAJC28, DNAJC6, DNAJC9, DNAL1, DNALI1, DNER, DNMT1, DOCK4, DOK5, DPP6, DPP7, DPYSL2, DRC8, DSC3, DTL, DTNA, DTX1, DTX3, DTX4, DUSP15, DUSP22, DUSP28, DUSP7, DVL2, DYNLRB1, E2F7, ECD, ECSCR, EDC3, EDEM1, EDNRB, EEF2, EFHD1, EFNA1, EFNB1, EGFL7, EIF1AD, EIF2AK4, EIF2S3, EIF3A, EIF3D, EIF4B, EIF4EBP2, ELAVL1, ELAVL3, ELF3, ELF5, ELMOD1, ELOA, EME1, EML4, EMSY, EMX1, ENDOU, ENHO, ENO2, ENOPH1, ENOX2, ENPEP, ENPP1, ENTPD7, ENTREP1, EPB41L1, EPCIP, EPDR1, EPHB6, EPHX3, EPM2A, EPRS1, EPYC, ERC2, ERCC6L, ERLIN1, ERMAP, ESAM, ESPL1, ETFRF1, EXO1, EYA3, F3, FABP3, FABP7, FADS3, FAHD2A, FAHD2B, FAIM, FAIM2, FAM107A, FAM114A1, FAM135B, FAM162B, FAM169A, FAM174A, FAM178B, FAM181A, FAM181B, FAM47E, FANCC, FANCD2, FANCG, FANCI, FANCM, FBH1, FBL, FBXL16, FBXO40, FBXO44, FBXO5, FBXW9, FCGR1A, FCMR, FDX1, FDX2, FDXR, FEN1, FEZ1, FEZ2, FGD1, FGF1, FGF11, FGF20, FGFR3, FHL1, FIBCD1, FIS1, FKBP14, FKBP7, FLT4, FLVCR2, FMN2, FN3K, FOXD2, FOXN3, FOXP1, FOXQ1, FRMD3, FRMD5, FRMPD4, FTH1, FXYD1, FXYD6, FZD1, G2E3, G6PC3, GAB1, GAB4, GABARAPL2, GABBR1, GABRA4, GABRB1, GAL3ST4, GALNT12, GALR1, GAMT, GANAB, GAP43, GAPDH, GAR1, GAS6, GASK1A, GATD1, GATD3, GATM, GCAT, GCDH, GCN1, GDA, GDAP1L1, GDE1, GDI1, GDPD2, GEMIN4, GET1, GFAP, GFPT1, GFRA2, GGT5, GIMAP1, GIP, GJA4, GKAP1, GLCE, GLDC, GLE1, GLRB, GLTP, GLUL, GM2A, GMCL1, GMFB, GMFG, GMPS, GNA12, GNAI2, GNAO1, GNG3, GNG7, GNL2, GNL3, GNL3L, GNPTG, GOPC, GPC1, GPC5, GPIHBP1, GPM6A, GPM6B, GPR12, GPR137B, GPR146, GPR160, GPR37, GPR37L1, GPR4, GPRC5B, GRAMD1C, GRAP, GRB2, GRHL3, GRIA1, GRIA2, GRIK1, GRIK4, GRIK5, GRM3, GRM8, GSDME, GSTZ1, GTF3C3, GTF3C4, GTPBP4, GTSE1, GTSF1, GTSF1L, GUCY1B1, HABP4, HADHB, HAGH, HAGHL, HAMP, HAP1, HAPLN4, HASPIN, HBQ1, HDAC2, HDAC8, HDAC9, HDDC3, HDHD2, HDHD3, HDLBP, HEATR1, HELLS, HEPACAM, HEPN1, HIGD1A, HIGD1B, HINT3, HJURP, HLA-DMA, HMG20A, HMGXB4, HMOX1, HNRNPA1, HNRNPA1L2, HOPX, HPGD, HPGDS, HRH1, HROB, HSD11B1, HSD11B1L, HSD17B6, HSD17B8, HSDL2, HSP90AB1, HSPBP1, HTR1F, HVCN1, IARS1, ICAM2, IDH3A, IDI2, IFI27L2, IFRD1, IGF2R, IGFBP7, IGSF11, IL17D, IL17RB, IL18, IL21, IL32, IL33, ILF3, IMPA1, IMPG1, INCENP, INHBB, INSYN1, INTS4, INTS6, INTS8, IQCK, IRAG1, IRX4, ITGB8, ITM2B, ITM2C, ITPK1, ITPKB, IVD, JAKMIP2, JMJD1C, JOSD1, KANK3, KANK4, KARS1, KAT2B, KAT5, KAZALD1, KCNA7, KCNE3, KCNH3, KCNJ1, KCNJ8, KCNK13, KCNMB4, KCNN1, KCNN2, KCNQ1, KCNS2, KCTD21, KDELR2, KDM1A, KDM5A, KDM5C, KDM6A, KERA, KHDRBS1, KHSRP, KIAA0586, KIAA1191, KIF11, KIF14, KIF15, KIF18A, KIF1A, KIF20A, KIF20B, KIF23, KIF24, KIF2C, KIF4A, KIF4B, KIF5A, KIFC1, KIFC2, KISS1R, KLHDC8A, KLHDC9, KLHL15, KLHL2, KLHL25, KNDC1, KNL1, KNTC1, L3MBTL3, L3MBTL4, LAG3, LAPTM5, LAS1L, LAT2, LCOR, LDHD, LECT2, LEFTY2, LELP1, LHFPL3, LHPP, LHX8, LIG3, LILRB4, LIN28A, LIN9, LINGO3, LIPC, LMBRD1, LMNB2, LMO1, LMO2, LMO4, LMTK3, LOC728392, LOC728743, LPAR5, LRIG1, LRRC2, LRRC24, LRRC3, LRRC32, LRRC34, LRRC36, LRRC3B, LRRC4B, LRRC59, LRRN2, LRRTM3, LST1, LTC4S, LTF, LTV1, LXN, LY6G5C, LY6H, LY86, LYAR, LYNX1, LYPD1, LYSMD2, LYSMD4, MAGEA12, MAGEA8, MAGEA9B, MAML1, MANEAL, MAOB, MAP1LC3A, MAP1LC3B, MAP1LC3B2, MAP2, MAP2K6, MAP3K5, MAP4, MAP6, MAP6D1, MAP7, MAPK3, MAPK4, MAPK8IP1, MAPK8IP2, MAPRE3, MAPT, MARCHF2, MARCHF3, MARVELD2, MARVELD3, MASP1, MASTL, MBOAT1, MBTPS1, MBTPS2, MCF2L, MCM10, MCM3, MCM6, MCM8, MCRIP2, ME3, MED1, MED14, MED23, MED29, MED9, MEF2C, MEOX1, MEPE, METRN, MFAP2, MFNG, MFSD2A, MICALL2, MIER3, MKI67, MKNK1, MLC1, MLF2, MLXIPL, MMD2, MMP25, MMP28, MMRN1, MMRN2, MOAP1, MOCS1, MOCS2, MORC2, MORC4, MOXD1, MPHOSPH10, MPI, MPV17, MRAS, MRE11, MRFAP1, MRNIP, MRO, MRTFB, MS4A6A, MS4A7, MSH2, MSH6, MSRA, MT1F, MT3, MTA2, MTAP, MTHFD1, MTREX, MUC17, MYADML2, MYBPC1, MYCT1, MYEF2, MYEOV, MYH2, MYH8, MYL10, MYO16, MYO18A, MYO6, MYOM2, N4BP2L1, NACAD, NAMPT, NANOS3, NAP1L5, NAT14, NBPF4, NCAN, NCAPD2, NCAPD3, NCAPG, NCAPG2, NCBP1, NCBP3, NCOA3, NDFIP1, NDFIP2, NDP, NDRG2, NDRG4, NDUFA3, NDUFA7, NDUFAF8, NDUFS7, NECAB1, NECAB2, NEDD4, NEIL1, NELL1, NEMP1, NFATC3, NFS1, NFX1, NFXL1, NFYA, NGRN, NICN1, NICOL1, NINJ1, NIPBL, NIPSNAP2, NKAIN3, NKAIN4, NKAP, NLGN3, NMB, NME5, NOB1, NOC3L, NODAL, NOL11, NOL6, NONO, NOP14, NOP2, NOP53, NOP58, NOS3, NOSTRIN, NOTCH4, NOVA1, NOVA2, NOXA1, NPAS3, NPDC1, NR2E1, NR3C2, NRBP2, NRCAM, NRG2, NRL, NRSN2, NTF3, NTM, NTN1, NTNG2, NTRK3, NUDT16, NUDT21, NUP153, NUP155, NUP160, NUP188, NUP205, NUP50, NUP62, NUP88, NUP93, NUP98, NVL, NXPH1, OAZ2, OCIAD1, OCM, ODF2, OLFM1, OLFM2, OLIG1, OMG, OPTN, OR6F1, OSBP, OTUD6B, P2RY12, P2RY13, P3H1, P3H3, P4HTM, PAAF1, PABPC1, PABPC3, PABPC4, PADI2, PAEP, PAPOLA, PAQR6, PARG, PARP16, PARVG, PAXIP1, PBLD, PBRM1, PCCB, PCDH10, PCDH12, PCDH9, PCDHA7, PCDHGC3, PCGF2, PDCD11, PDE1B, PDGFB, PDIA5, PDK2, PDLIM3, PDS5B, PDXDC1, PDXK, PDYN, PDZK1IP1, PEA15, PEBP1, PEBP4, PECAM1, PEPD, PES1, PEX11A, PEX11G, PFKFB3, PFKM, PGAM2, PGPEP1, PHF6, PHF8, PHIP, PHKG1, PHPT1, PHTF2, PHYHIPL, PI3, PIAS1, PIGZ, PIK3C3, PIK3IP1, PIK3R6, PINK1, PIP5K1A, PIPOX, PIRT, PITPNB, PITX3, PIWIL1, PIWIL3, PKNOX1, PLA2G4C, PLA2G5, PLAAT3, PLAC1, PLB1, PLEKHB1, PLEKHH1, PLIN1, PLK4, PLLP, PLPP4, PLPPR4, PLTP, PLXDC1, PLXNB1, PMP2, PMP22, PMS1, PNKD, PNMA1, PNMA2, PNMA8B, PNP, PNPLA8, PNPO, POGLUT2, POLA1, POLD1, POLD3, POLE, POLQ, POLR1E, POLR2B, POLR3A, POLR3D, POMC, PON2, PON3, POP1, PPARGC1A, PPIP5K2, PPM1E, PPP1R1B, PPP1R1C, PPP2CB, PPP2R2B, PPP2R5B, PPP4R3C, PPRC1, PPWD1, PRB3, PRELID3A, PRIM2, PRKACB, PRKAG2, PRKCA, PRKCI, PRKCZ, PRNP, PRODH, PRPF4, PRPF40A, PRR11, PRR18, PRRC1, PRRT1, PRRT3, PRSS27, PRSS3, PRTG, PRUNE2, PSD2, PSEN2, PSENEN, PSMD11, PSME4, PSRC1, PTBP1, PTK7, PTPMT1, PTPRZ1, PTTG1IP, PTX3, PUM3, PUS7, PXDNL, PYCR1, QDPR, QKI, QPCT, RAB26, RAB31, RAB37, RAB39B, RAB3IP, RAB4B, RAB5A, RAB6B, RAB7A, RAC1, RAD23B, RAD51AP2, RAD54L, RAMP1, RAP1A, RAP1GAP, RAPGEF3, RARG, RARS1, RASAL3, RASGEF1C, RASGRP1, RASGRP2, RASGRP3, RASIP1, RASL10A, RASSF2, RBBP5, RBL1, RBM10, RBM12, RBM27, RBMX, RCC2, RCOR1, RECK, RECQL, REEP2, REEP5, RET, RETREG1, RETSAT, RFC3, RFWD3, RFX4, RGL2, RGN, RGS11, RGS12, RHBDD2, RHBG, RHOB, RHPN2, RIC3, RIMKLA, RIMS4, RIN2, RIOK1, RLBP1, RLIM, RMND5B, RNASE10, RNASET2, RND1, RND2, RNF13, RNF14, RNF141, RNF144A, RNF167, RNF175, RNF208, ROBO4, ROGDI, ROM1, RPE65, RPL4, RPS4X, RRAGA, RRBP1, RRM1, RRP12, RSBN1L, RSL1D1, RTN3, RUFY3, RUMY4, RYBP, RYK, S100A16, S100A3, S100A8, S100B, S100P, S1PR1, S1PR2, SACK1D, SALL1, SAMD4A, SAR1A, SAR1B, SARAF, SASH3, SASS6, SBDS, SCAMP5, SCARF2, SCG3, SCG5, SCHIP1, SCIN, SCML2, SCN1B, SCN2B, SCRG1, SCX, SDC3, SDR39U1, SDSL, SEC11C, SEC14L2, SEC22C, SEC23A, SEC23IP, SEC24C, SEC24D, SEC31A, SELENOT, SELENOW, SELPLG, SENP1, SEPTIN4, SEPTIN8, SERF1A, SERGEF, SERINC1, SERP2, SERPINA3, SERPINB2, SERPINB5, SERPINB6, SF3A1, SF3B3, SFPQ, SFTPA2, SFXN5, SGCA, SGO2, SGTB, SH2D3C, SH2D5, SH3BGR, SH3GL2, SH3GLB2, SHCBP1, SHISA4, SHLD2, SHPRH, SHQ1, SIGLEC10, SIRPB2, SIRT3, SIRT5, SKP2, SLAIN1, SLC10A3, SLC11A1, SLC11A2, SLC15A2, SLC1A2, SLC1A3, SLC1A5, SLC22A17, SLC23A2, SLC24A3, SLC24A4, SLC24A5, SLC25A18, SLC25A23, SLC25A4, SLC27A5, SLC29A2, SLC2A5, SLC33A2, SLC35A2, SLC35A5, SLC35B3, SLC35F1, SLC37A4, SLC38A3, SLC38A5, SLC3A1, SLC3A2, SLC41A3, SLC44A3, SLC46A3, SLC47A2, SLC48A1, SLC49A4, SLC4A10, SLC4A8, SLC5A3, SLC60A1, SLC68A1, SLC6A1, SLC6A12, SLC6A13, SLC6A9, SLC7A11, SLC7A5, SLCO1A2, SLCO2B1, SLITRK2, SMAD4, SMARCC1, SMARCD2, SMARCD3, SMC1A, SMC2, SMC4, SMC6, SMCHD1, SMIM29, SMIM43, SMUG1, SNCA, SNCB, SND1, SNN, SNRNP27, SNTA1, SNTG1, SNX21, SOCS5, SOD2, SORBS1, SORT1, SOX15, SOX17, SOX2, SOX21, SP1, SP3, SP7, SPAG16, SPAG5, SPATA21, SPATA24, SPATS1, SPATS2, SPESP1, SPIN4, SPINDOC, SPINK8, SPNS2, SPNS3, SPOCD1, SPOCK2, SPRN, SPTBN4, SPTY2D1, SRARP, SRI, SRPK1, SRPRA, SST, ST7L, ST8SIA5, STAB1, STAC2, STAU2, STEEP1, STIL, STK32A, STK35, STK4, STMN4, STOML1, STON1-GTF2A1L, STRC, STT3A, STT3B, STUM, STX12, SUPT16H, SURF1, SURF4, SUZ12, SYAP1, SYBU, SYCP1, SYN3, SYNC, SYNGR2, SYNM, SYNPR, SYP, SYT11, SYT12, SYT3, SYT5, SYTL2, TAF2, TAF5, TAFA5, TAGLN, TAL1, TAPBPL, TARS1, TAS1R1, TAT, TBC1D8B, TBL1XR1, TBXAS1, TCEAL2, TCEAL6, TCF20, TCF21, TCF7L2, TCOF1, TDP1, TECR, TEKT3, TESC, TET1, TEX10, TEX11, TFAP4, TGS1, THG1L, THOC2, THOC3, THOC5, THTPA, TIMELESS, TJP1, TLR10, TM4SF18, TM6SF1, TM7SF2, TMBIM6, TMEM129, TMEM132A, TMEM132E, TMEM145, TMEM14A, TMEM150A, TMEM176A, TMEM176B, TMEM185A, TMEM205, TMEM217, TMEM229B, TMEM37, TMEM38A, TMEM39A, TMEM42, TMEM45B, TMEM59L, TMEM61, TMEM97, TMEM9B, TMF1, TMIE, TMOD2, TMOD4, TMPO, TMPRSS5, TNFAIP1, TNFRSF10C, TNFSF12, TOLLIP, TOMM40L, TOP1, TOP1MT, TOP2A, TOPBP1, TP53INP2, TPD52, TPO, TPST1, TPX2, TREML1, TRIM2, TRIM47, TRIM49, TRIM69, TRIM9, TRIP12, TRIP13, TRMO, TRMT6, TROAP, TRPM7, TRPV2, TRPV4, TRPV5, TSC22D4, TSPAN12, TSPAN13, TSPAN3, TSPAN7, TSPYL4, TSTD1, TTBK1, TTC17, TTC39A, TTC9B, TTF1, TTF2, TTLL12, TTLL7, TTLL9, TTYH1, TTYH2, TUBA1A, TUBB2A, TUBB2B, TUBG2, TULP3, TUSC2, TUT4, TUT7, TXLNA, TXLNG, TXNDC5, U2AF1L4, UBA1, UBAP2, UBE2D2, UBE2D4, UBFD1, UBL3, UBP1, UBR1, UBR2, UBTD2, UBXN7, UGDH, UGT2B11, UGT3A2, UPP1, UPP2, URM1, USE1, USF2, USHBP1, USP13, USP18, USP2, UTP14A, UTP14C, UTP20, UTP4, UTP6, UVRAG, VAMP3, VAPA, VARS1, VIRMA, VN1R1, VPS52, VRK1, VSIR, VSX1, VXN, WAPL, WBP2, WDHD1, WDR36, WDR4, WDR43, WDR46, WDR5, WNT7A, WNT9A, WSB2, WWC1, XRCC1, XRCC5, XRN1, XRN2, YME1L1, YWHAB, YWHAE, ZBED4, ZBTB2, ZBTB34, ZBTB44, ZC3H18, ZCCHC3, ZCCHC7, ZDHHC14, ZDHHC22, ZDHHC24, ZDHHC5, ZFAND2A, ZFP2, ZFP28, ZFYVE21, ZFYVE28, ZMYND12, ZMYND15, ZMYND19, ZMYND8, ZNF114, ZNF165, ZNF177, ZNF181, ZNF185, ZNF226, ZNF280C, ZNF385A, ZNF396, ZNF419, ZNF473, ZNF526, ZNF544, ZNF575, ZNF582, ZNF586, ZNF626, ZNF671, ZNF680, ZNF718, ZNF76, ZNF853, ZNF93, ZSCAN16, ZW10, ZWILCH, ZWINT

Column: NIHMS1656217-supplement-1656217_Supp_Tab1.xlsx-KICH-Kidney_Chromophobe_KICH_TCGA_tumor_samples
Caption: overexpress genes important for cellular proliferation, mitotic spindle formation, and DNA repair (Fig. 1e, **Supplementary Table 1**)
Genes (401): ACAA2, ACAD10, ACAD8, ACADSB, ACOX1, ACSM3, ACTMAP, ACTR3C, ACVR1B, ADAMTSL3, ADI1, AFAP1L2, AFDN, AK7, AKIRIN1, ANK2, ANK3, AP1G1, APC2, APP, ARFGAP3, ARHGAP33, ARID5B, ARSD, ASB8, ATP10B, ATP1B1, ATXN2L, B3GALNT1, BBS1, BCL2L10, BCL2L12, BCL2L2, BDH2, BHMT2, BKGD, BLM, BRD2, CAB39L, CAD, CASP10, CAVIN2, CBR4, CCNB2, CCNC, CCNE1, CCNF, CCNL2, CDC20, CDCA3, CDCA4, CDK4, CDKN2D, CDRT15, CENPA, CHRNA5, CHTF18, CLCN5, CLSTN2, CMYA5, COBLL1, COL6A1, CPM, CPNE5, CPSF1, CRADD, CREB3L3, CRYL1, CSTF3, CTNND2, CTRL, CXXC1, CYFIP2, CYP4X1, CYP7B1, CYS1, DAZAP1, DCAF15, DDAH1, DDR1, DDX19B, DDX49, DDX56, DENND11, DHDH, DNAAF9, DNM3, DNMT3A, DOK6, DPP9, DRD4, DUSP3, DVL2, DYNLL2, DYRK4, E2F1, ECRG4, EHHADH, EIF2AK3, EIF3B, EIF4E3, EMCN, ENAM, ENDOD1, ENPP4, ENPP5, EPAS1, ERBB4, ERH, ERN2, EZH2, FAM107A, FAM120AOS, FAM149A, FAM156A, FASTKD4, FBXL6, FBXO3, FBXO46, FGL1, FICD, FOLR1, FRMD3, FRZB, FTSJ1, FZD4, GABARAPL1, GAPDH, GAR1, GJB1, GLS, GNB1L, GNL2, GOLGA6L1, GOT2, GRIP1, GSPT2, GSTM3, GTSF1L, H2AC14, H2AC21, H4C4, HDGFL2, HDHD2, HDX, HERC1, HERC3, HERPUD1, HES7, HGD, HINT3, HMGB2, HNRNPAB, HROB, IFFO1, IGF2BP1, ILF3, IMMP2L, INTS11, ITPKB, JUP, KAT2A, KAT2B, KCNA3, KERA, KHSRP, KIF22, KIF2C, KL, KLHL17, KLHL2, KLK5, KNG1, KRABD2, KRI1, LAD1, LGALS1, LIFR, LMO7, LRRC28, LRRC55, LRRK2, LSM7, LTB4R, MACC1, MAD1L1, MAGOH, MAGOHB, MAL, MAPK4, MARCHF8, MAZ, MCCC2, MFAP3L, MIIP, MLYCD, MMUT, MOAP1, MOCS1, MPZL2, MRPL49, MRPL51, MRTO4, MTMR10, MYBL2, MYH13, MYO18A, MYOG, NAT14, NCAN, NCAPD2, NCOA1, NDUFS1, NEXMIF, NFASC, NFE2L1, NLK, NME4, NOC2L, NOP2, NOP56, NPM2, NR2C2AP, NRF1, NSFL1C, NSUN5, NUDT1, OSBP, OTUD7A, OVCH2, PA2G4, PAICS, PBLD, PCMTD1, PCOLCE, PCSK9, PDE3A, PDZK1, PEX26, PHKB, PIF1, PIP5K1B, PITPNA, PITX2, PLEKHA7, PLEKHN1, PLK1, PLOD3, PLPP3, PNCK, PNN, POLA2, POLD1, POLD2, POLE, POLM, POLR2A, POMT2, PPAN, PPIH, PRCP, PRKCQ, PRKCSH, PRKG1, PRR15, PSMB2, PSRC1, PTOV1, PTPRB, QTRT1, RAD23A, RAG1, RANBP1, RANBP3L, RAPGEF5, RASGRP3, RBMX2, RBPJ, RECQL4, REXO1, RFC2, RGS7BP, RNASEH2A, RNF144B, RNF180, RNF220, RNF31, RNF43, RNLS, RNPS1, RPL11, RPL14, RPL18, RPL28, RPL29, RPL35, RPL36, RPLP0, RPLP2, RPS18, RPS19, RPS2, RPS6KA6, RPS8, RPSA, RPSA2, RPUSD1, RRP9, RUVBL2, SANBR, SATL1, SBSN, SCPEP1, SDR42E1, SELP, SEMA4G, SETBP1, SF3A2, SGPP1, SH3BGRL2, SHANK2, SHROOM4, SIRAL1, SKA1, SLAIN1, SLC25A30, SLC26A6, SLC40A1, SLCO4C1, SLIT3, SNRNP70, SNRPA, SNRPA1, SNRPB, SNRPD1, SNRPD2, SPNS1, SPOCD1, SPRR2D, SPRY2, SPTBN1, SRCIN1, SRL, SRM, SRPK3, SRRT, STARD13, STARD8, SUCLG1, SUCLG2, SULT1C4, TACC1, TACC3, TARBP2, TCF3, TCFL5, TEK, TFAP4, TGFA, TGM5, THNSL2, THOC6, TIMM9, TLL1, TMEM150C, TMEM185B, TMEM220, TMEM72, TNK1, TNNI1, TNNT1, TOB1, TPD52, TRIM23, TRIM68, TRMT1, TROAP, TSPYL1, TUBG1, UBA52, UBE2S, UBR3, UBXN11, UGP2, UGT1A6, UNC13B, USF3, UTP14A, VSIG8, WDR18, WDR5, WDR90, XRCC3, ZBTB44, ZC4H2, ZNF3, ZNF337, ZNF384, ZNF516, ZNF649, ZNF692
